Paper: PMC9922982
Source: Rummagene, which extracts columns of genes from supplementary tables. Genes are given as human symbols even where the study used another organism, and not in the table's order.

Column: mmc6.xlsx-DAS-gene_name
Caption: Supplementary Table 6. The list of differentially alternative splicing (DAS) events between testis and ductus deferens discovered by SUPPA and rMATS tools and gene ontology analysis by ShinyGO v0.75
Genes (129): ABI1, ACOT9, AKAP13, ANO1, AP1B1, APLP2, ARFGAP1, ARFIP1, ARHGEF9, ARNT, ATP11C, ATXN2, BAZ1A, BTBD10, CAB39L, CADM1, CCDC6, CCT8, CDC14A, CDV3, CEP15, CEP41, CIRBP, CKAP5, CREM, CSNK2A2, CTNS, CYB561A3, DESI1, DNAAF10, DNAAF6, DNAJC18, DNTTIP1, DNTTIP2, DYNLL1, EIF4H, ELMO2, ELOC, ENTPD5, EPN3, ESRP2, EXOC7, FERMT2, FHOD3, FLNB, G3BP2, GGNBP2, GKAP1, HEATR5B, HIPK2, HM13, HNRNPAB, HSPB7, HYCC1, IFT122, JAG2, KCND3, KCTD2, KDM1A, KIF23, LAMA2, LRRC46, MACF1, MAEA, MAP2, MAPK14, MAPRE3, MBNL1, MEAF6, MFGE8, MLH3, MRPL16, MRTFB, MSI2, MTA1, MYOC, NASP, NDRG4, NEURL1, ODF2, OGDH, PACSIN3, PBX1, PDLIM1, PDS5A, PKM, PLEKHM2, PPP1R12B, PPP2R5A, PRKAB2, RAB11FIP4, RABGAP1L, RALGPS2, RAPGEF5, RBM25, REPS1, RPL35A, RPN2, RUSC2, SAT1, SCMH1, SEC23B, SEC61A2, SENP5, SLAIN2, SLC37A4, SLC9A7, SMAP1, SMG7, SNX27, SPIRE1, SPPL2A, SPTAN1, SRSF5, SRSF7, SUN1, TCF20, THOC1, TMEM128, TNK2, TSTD3P, UAP1, UBXN11, UPF2, VCL, WWP2, ZFYVE1, ZNF207, ZNF462

Column: mmc5.xlsx-DAS-gene_name
Caption: Supplementary Table 5. The list of differentially alternative splicing (DAS) events between testis and epididymis discovered by SUPPA and rMATS tools and gene ontology analysis by ShinyGO v0.75
Genes (57): ACOT9, AKAP13, APLP2, ARNT, ATP1B3, CCDC6, CEP15, CHKA, CREM, CYB561A3, DCDC2B, DNAAF6, DNAJC18, DNTTIP1, DYNLL1, EIF4H, ELOC, ENTPD5, EPN3, FERMT2, FUCA1, GCLM, H4C14, HM13, HNRNPD, IFT122, LZTFL1, MAPRE3, MCUB, MEAF6, MEIG1, MSI2, MYO6, NHERF1, ODF2, ODF2L, PKM, PPIL6, RBM25, REPS1, RPN2, SAT1, SLC25A14, SLC35H1, SLC37A4, SMAP1, SNX27, SPPL2A, SRSF7, TEX11, TOM1L2, TSGA10, TSTD3P, TTC38, UBXN11, UVRAG, ZNF207

Column: mmc3.docx-0-Gene_symbol
Caption: Supplementary Table 3. Primer sequences for real-time PCR
Genes (7): ATP1B3, CADM1, GAPDH, MEIG1, NHERF1, ODF2, ODF2L

Column: mmc2.docx-0-Made_to_Order_TaqMan_Gene_Expression_Assay
Caption: Supplementary Table 2. Primer – probe sequences for TaqMan-based real-time PCR
Genes (5): CCT8, CIRBP, GAPDH, NEURL1, TEX11
